Paper: PMC7530568
Gene lists read by software from the paper's tables and supplementary files (Rummagene). Names were converted to human gene symbols, whatever the organism studied; row order is not kept.

Column: fmed-07-00567.nxml--Gene_symble
Caption: A total of 30 differentially expressed genes were screened in the RA group (**Table 3**)  Basic characteristics of the 30 differently expressed RNAs in RA patientsPTTG1IPMAPK9FAM120ATFPIMTMR1XPNPEP3RPA1TBC1D1GPD2EMBPENKHPRT1SMYD4P2RX7MFSD9EPM2ATMEM116GDANBPF14ACSL1RNF32TTC3GIMAP7MiatUSP34GALCZNF778
Genes (26): TTC3 USP34 RNF32 GALC EMB SMYD4 TBC1D1 TMEM116 GDA MAPK9 SLC67A2 HPRT1 ZNF778 FAM120A TFPI GPD2 MTMR1 GIMAP7 ACSL1 RPA1 PTTG1IP XPNPEP3 P2RX7 PENK NBPF14 EPM2A
